Paper: PMC7808397
Source: Rummagene, which extracts columns of genes from supplementary tables. Genes are given as human symbols even where the study used another organism, and not in the table's order.

Column: NIHMS1572778-supplement-2.xlsx-S15_INQUISIT-Unnamed_2
Caption: on 10,407 cases and 7,815 controls, an approximate increase of 10% and 9%, respecitvely. (**Supplementary Tables 1**)
Genes (114): PDE4DIP, PRPF3, OXNAD1, RING1, TLCD5, ZNF217, TIPARP, RAD21, SLC25A37, CUTA, TRRAP, TXNIP, SEC22B, TP53, KIFC1, ATXN2, LEKR1, DIP2A, UNC119B, NBPF10, FSD1L, GSTM4, GTF2I, ACADS, PIAS3, STC1, BRI3, C12orf43, MLEC, P2RX4, KCTD9, SOX9, HJV, TBX3, POLR3GL, GREB1L, CUX2, HSD17B8, BHLHA15, TRIM29, TAPBP, MCM3AP, SOX4, MRPS35, PEX11B, SPPL3, ANKRD35, SH2B3, TBX5, ARHGEF12, HNF1A, RXRB, VPS52, PIK3R1, MAFB, JAG1, ZMYND8, POLR3C, PHF1, RNF115, OAF, BMP1, PTX3, TNFRSF10D, RBBP8, S100B, SMC2, ANKRD34A, HLA-DMA, LIX1L, C21orf58, SMURF1, NEFM, SSR3, NKX3-1, OASL, CAMKK2, NUDT17, TECPR1, BRD2, SLC39A7, NFU1, LAMA3, DAXX, PCBP3, GNAI3, POU2F3, TRPS1, GSTM3, NIPSNAP3A, CABLES1, SULF2, TAP1, PSMB9, WRAP53, ASPNAT, NICOL1, NELFA, AMPD2, GPSM3, POP5, LSS, POLR3D, PRMT2, ANTXR1, RBM8A, BAIAP2L1, YBEY, GSTM1, ZBTB22, CCNL1, BMP7, PCNT, TBCC
